Paper: PMC12074965
Gene lists read by software from the paper's tables and supplementary files (Rummagene). Names were converted to human gene symbols, whatever the organism studied; row order is not kept.

Column: fmolb-12-1587602.nxml-TABLE_6-Enzyme_name
Genes (13): FUT6, B3GALT1, ST3GAL3, ST6GALNAC2, ST3GAL4, B4GALT1, ST6GALNAC1, FUT5, B3GNT2, FUT2, FUT3, ST3GAL1, FUT4
